Paper: PMC12259416
Gene lists read by software from the paper's tables and supplementary files (Rummagene). Names were converted to human gene symbols, whatever the organism studied; row order is not kept.

Column: Table1.xlsx-Table_S2-Unnamed_0
Genes (6): IL22 IL17A RPLP0 IFNG IL20 IL13
